Gene lists read by software from the paper's tables and supplementary files (Rummagene). Names were converted to human gene symbols, whatever the organism studied; row order is not kept.

Genes (512): NTAN1, CHRNA3, FMR1, SPAG6, DRD1, FOXP1, GAD2, AP2M1, SLIT2, DYM, KCNA10, KCNS3, NEFM, CD86, MTTP, EN2, SCT, GPR179, MADD, HTT, BCL7B, NRXN1, CRMP1, PLXNA1, SERPINA6, HAND2, ARL6, TRIM3, GLDN, FOXG1, CCL5, DSTN, ERCC2, TNFRSF1A, NR4A2, SYN3, COQ7, AHCYL2, BBS2, DAB1, CHRNG, CACNG8, SLC8A2, PDIA6, GLI2, DMBX1, VAMP2, NAPA, MAD2L1, L1CAM, HECTD4, EGFR, CLCN3, GDI1, PDLIM5, PHOX2B, GSTO1, SNCA, GPRASP1, ACHE, WNT3A, EPHA5, SPG7, GBX2, RET, PIK3C2A, PDE6G, ADRA2C, DAB2IP, CACNA1S, CHRNA7, KIF3B, WBP2, EFNB1, AGT, KCNIP2, FOLR1, TH, IL1RAPL1, INS, CNR1, PRDX6, PIP5K1C, PTEN, CDH8, GNG2, MASP1, AR, PTCH1, GHSR, GJC2, COPB1, CACNB1, SORT1, CANX, SCAMP5, RAPSN, PEX5, LRRTM1, CHRNB2, GLUD1, EMX2, SRGAP3, KISS1, HTR6, TRPM7, BLOC1S2, TPCN2, AKT1, COL1A1, CHRNA5, MBD1, UQCRQ, FOXD2, DRD4, LRP6, NOS1, LDLRAP1, GABRA3, CTNNA2, STX7, CHRM5, STXBP1, LYST, RYR2, ASS1, CHGA, LHX2, ISL1, SOX2, APAF1, PAX6, EPHB1, BCL2L2, ADGRG1, CACNA2D1, GRIK2, IFNG, NRTN, BLOC1S1, ATRN, SHH, AGRN, DDX3X, FLT3LG, JUN, CACNA1C, GNAT2, GPM6A, PLAUR, CTNNB1, PDE4D, GNG10, APOE, KCNA6, CD47, FASLG, BHLHE22, NAIP, FGFR3, PIK3CA, GNB1, CHRNB3, CLOCK, GNG4, CNTN2, LEF1, EIF4H, DMPK, ITGB6, NRG1, PPT1, HIF1A, CLTCL1, CHRM2, CHRNA2, CACNG2, ZIC2, EGR1, KCNIP3, BAX, TYROBP, YWHAH, ATP1A3, MAG, CDK5R1, CD38, HTR2A, LRRK2, SCN9A, DAG1, CNNM4, DYRK1A, GNAI2, NSG1, CDKN1A, GRIK4, FOXA3, F2, HES1, RASGRP1, DMD, PKD2, HCRTR2, KCNMB4, ABCB1, DAPK1, CXCL12, ATF2, BCL2, LAMA2, CSF1, UBD, TAGLN, ARCN1, SCN7A, GNAO1, OXTR, C3AR1, CDK5, SMAD2, BMP7, CALHM1, NMBR, NDUFS4, GRIN2B, NMB, ITGA4, DAO, ADORA1, SNPH, EPS15, KCNT2, AHNAK, SYP, AVPR2, GRIN2C, PITX2, RBPMS, KCNMB2, KCNA2, ZNF322, C1QBP, CSK, SLC6A3, EN1, GRIP1, CYTH3, STMN4, CIT, TAMALIN, AQP2, CASQ2, RAC1, PTPN11, ETV4, HOXB1, HOMER2, GLI3, FZD1, P2RX7, AP4B1, STX1A, KCNJ10, AFF1, PRLHR, CAV1, COL5A2, IFNGR1, DIAPH1, ALG5, PEX13, AMBN, HSPA8, ITPR3, FGF13, APOA4, CASP9, BBS1, ATR, PPP1R1B, SHANK1, LTF, KDM2B, LMNA, BMP2, BCL2L1, ABHD12, AMER1, TRAF6, AFTPH, UGT8, SFN, KCNB1, ATXN2, ADGRL1, PPARGC1A, ESAM, NRXN2, GRIK1, CD9, ETV1, IRF4, APP, MGRN1, ATP2B2, DOCK3, UCHL1, RD3, GOT1, MT3, SLC25A12, OPRD1, NFKB2, CCL19, OTC, GABRB3, LPAR1, CLN3, ANO9, GRID2, HESX1, NSF, SYT1, GNAS, CCND2, UTS2R, GNAQ, EPHB2, LMX1B, BMP4, ARMH3, NTS, PLN, CNGA2, AP3M1, CLCNKA, BTG2, AKAP13, INSIG2, TANC1, DRD3, CALML3, CASP3, LRP8, TNFSF15, CLTA, CLCN7, SIX3, CAMK2D, SLC6A12, NTRK3, OLIG3, TNP2, ADGRG6, MIXL1, ADCY9, APC, GRIA3, INPPL1, FYN, APBA1, CHN2, NPY1R, MDFI, ATM, SSBP3, CYP26A1, PSEN1, GSN, MAPT, CALCA, NLGN2, NLGN3, SEC22B, NRP1, CACNA1A, RDH10, ARHGEF5, CACNB4, PRKD1, PDGFRA, MMP14, MTNR1A, ADRA1D, SLX4, STX5, NLGN1, PARD3, PICK1, SPTBN4, STAT3, GRK2, PFN2, BRAF, CHRND, ADCY7, MECP2, BBS4, HRAS, GRIK5, TNC, SCN2B, ASPNAT, HTR1A, CREM, PAX2, CADPS2, SHANK3, NDN, CELSR3, STK4, ARIH1, DOCK7, SCN1B, NOS3, H2BC13, ASTN1, PCMT1, SCN8A, VANGL2, FEZ1, GNA15, GRIN1, SMO, B2M, KCNA1, CTLA4, BDNF, ACAN, ARX, HOXB2, MAP6, POU3F2, CRH, CD74, FOXJ1, SCN4B, CACNB2, DLG4, NUFIP1, TSPO, ADRA2A, CD44, ADH1B, AP3S1, DLX1, SMARCC1, MAPK8IP2, GSK3B, SERPINE2, SNAP29, ATOH1, BDKRB1, GRID2IP, EDNRA, CELSR2, PARK7, NDST1, RABEPK, GIP, CHRNB4, CSTB, SLC38A2, ANK2, ADORA2B, CLDN2, DCC, PIK3CB, ADCY5, KCNQ1, FOS, CLIC1, RELN, GFAP, C5AR1, EFNB3, SALL3, IL2RG, EIF2B5, DRD2, GAD1, TLX2, ATP6V1B1, SLC17A7, KCNAB2, COL4A1, ID4, DLX5, CACNA1B, ANKRD34A, HOOK3, GRIN2D, WNT7A, DOC2A, SEMA7A, CTNNA1, PLG, GRIA2, MID1, ADRA1A, USO1, STX4, DTX1, ATP6V0C, CTNS, AGTR2, CAMK2A, STX1B, AP2B1, GAP43, NCMAP
Column: NIHMS1537448-supplement-SI_dataset_2.xlsx-SI_Dataset_S2_MAGMA-neural-gene-Unnamed_11
Caption: of 698 manually curated gene sets with a neural theme (subdivided into eight categories) (**Supplementary Dataset 2**)

Genes (509): CCND2, LGALS1, CELSR1, BATF, GNAL, CLCNKB, HRAS, CLIC2, CHRNA1, DLG1, KCNC3, PITX3, GNAZ, CDH13, GRIK4, SYN2, CBS, DLX2, NEUROD2, AR, APOC3, COPA, GRIA1, SCN5A, CCR4, CLTB, CAPRIN2, CDKN1B, GNG11, CTNNA2, AIFM2, LAMB2, CHRNA4, APOE, CACNA2D2, GOT2, HECTD4, KCNK18, TAS2R3, SYTL1, TBR1, PLK1, PLXNA4, HPRT1, IL6ST, OBSL1, GNG5, CACNG2, CORT, TNNI3, ATN1, ANK2, CUL3, C3AR1, ARID1B, PAX2, CADPS, WNT1, EGFR, BLOC1S4, CHRND, SMO, CNGA2, VAMP3, STX1A, AGTR2, CAMK2D, LAMB1, EEA1, CCL21, ADRA2A, SYT5, ATP1A1, GRINA, VAMP2, FLOT1, TGFB1, RPS18, KCNIP2, GFAP, RABEPK, ADORA3, ADRA1B, GATA2, HES1, SYP, KIF1C, CACNA1S, CAMK2G, ARX, SCN2A, SLC2A4, NKX2-1, NPY2R, CD74, CLDN1, PDGFRA, MMP14, NHLH2, CLTC, PLXNB1, EYA1, WNT7A, ARHGEF9, GLI3, PICALM, GCKR, HIF1A, PLN, ASTN1, SMAD3, PAX3, PKD2, ANKRD35, GAN, AKAP6, BDKRB2, RIN1, MAPK8IP2, CHRM3, CHRM1, EPHA5, CTNNB1, CXCR4, STOML2, P2RY1, SLC18A3, CYP11B1, CACNA1B, MC4R, CLN3, GIP, ATP6V0D1, STXBP1, HTR2B, MYO5A, KLF9, PINK1, FKBP5, CTNS, GLS, HSPG2, CACNB1, PPP1R1B, DERL2, SEMA3A, VAMP8, PKD2L1, GJD2, NSG1, PROX1, GRIK2, SCN8A, FGFR2, NKX2-5, AP2B1, GNAQ, KLK8, CCKBR, CHRNB1, RASA3, PDGFB, DRD3, COMT, CRP, NLGN3, DDX3X, GRIK1, LHX1, SGK2, NCALD, FBXW9, GLUL, SEC13, PRKCZ, MECOM, ANK3, GRIA4, KCNA7, NEFL, ADRA1A, HOMER1, CDC20, MYCBP2, CDC42, SAA1, CHD7, PRKCB, CACNA1G, C5AR1, AGAP1, CCNF, DHRS2, KALRN, NR2E1, NLGN2, SNAP25, POMC, CALML5, BMP7, FGF8, DPCD, NLGN1, BDH1, SOX2, P2RX1, GATA3, KCNJ6, DSCAM, COG7, NPY1R, ERBB3, MAPT, LEPR, PPT1, GRIN1, PHGDH, BMP2, ADGRL3, GLB1, CYP1A2, LILRB3, GABRG2, CNR1, S100A4, NRGN, AMER1, HES5, GRIK5, ARHGEF15, GRM2, PRF1, KCNC2, KCNMB3, H2BC14, DUSP1, DAB1, NCDN, FGFR3, MTOR, AFTPH, EPHB2, HES3, GPR85, ARF6, AP1S1, CYP26A1, F2R, CLCN3, LMX1A, GRN, GAP43, NRG1, BRSK1, SCN3A, CRYBB2, CEND1, ENSA, HCRTR2, PTGDR2, GNG3, MAOA, ABCG1, BOC, VTI1B, GOSR2, PIGN, GOSR1, PCMT1, MGRN1, DCT, CSF2, CLTCL1, PKD1, COL2A1, GNB1, KCNJ11, NTRK2, HSD17B7, CSF1, ZIC3, NISCH, JAK3, BBS4, DNAH5, MECP2, NODAL, ERP29, PRKACA, NBEA, LSM2, CACNB4, ERBB4, ARSB, CTTN, SHH, BDNF, PURA, DBH, POU3F3, ILK, OXT, COL13A1, SLN, SYT1, RAB23, NOS3, CACNG5, OTC, SRGAP2, DVL1, TACR3, DDO, NGEF, OGDH, ADCY8, SLC25A13, DEPDC7, HOXB8, VAX1, CAMK2A, ATP2B2, CHI3L1, UHMK1, TENM4, BMPR1A, GNAI3, GADD45A, AP2M1, SLC6A1, SERPINE2, GRIA3, JAG1, MAPK10, NR4A2, EFNB3, ADCY6, PIK3CD, CRHR1, STIM1, OPRM1, NKX3-2, WNT5A, GDNF, GAD2, RET, HUS1, MBP, GABBR1, FGF22, CRKL, SLC17A6, SRI, ARC, GRIP2, CDK5R1, MUSK, JAK2, PDE6H, LPAR1, SKI, HSPA5, LRP6, NRXN1, AP3B1, MCHR1, CNTN2, BCL2L1, TGM2, ASIC1, FIS1, HOXB2, STK4, TUBA1B, CELSR2, MMP16, IL4, ATP6V1G2, DNAJC5, TACR1, CHRNA7, PLXNA2, CHRNB4, CCK, KCNJ10, APRT, APBA1, CACNB2, HOXC10, GRK3, PRDM1, FOSB, GRIN2B, CALY, IDI2, FZD9, YBX1, CASP9, KCNAB3, SLC18A2, CLN8, DHCR7, ZBTB18, ARCN1, CD81, GRIN2A, DRD2, DRD4, PAFAH1B1, CREB1, HSPA1B, POU3F2, RPL38, EPB41L5, CRIPTO, KCNB1, OPHN1, CACNB3, DRD5, TNFRSF1B, MLH1, EPS15, EEF1A2, GRIK3, LYN, PHOX2A, ULK1, KCNC1, IL15, TNF, GSK3B, KCNA10, F11, POU4F2, BCL2, FBXO45, APP, NGF, STEAP3, PRSS12, BCAT2, COL4A1, HTR2A, DOC2B, TBCE, SNCA, BRS3, SHANK3, AP4E1, HSPD1, CCL19, AP3S2, EPHB1, ARAF, FZD3, CX3CR1, CACNA1A, TNR, CSF1R, CD247, ATP7A, DDIT3, ZIC2, EPHA4, IL6, SCN9A, STX5, CD86, SHANK2, VEGFA, FGFR1, FAM81A, KIF2A, SLC17A7, ELOVL3, SCARB2, CAMK2B, KIF3A, AMELX, ETV5, AVPR1B, DPYSL3, BBS2, SLIT1, ALG6, AKAP5, AGRN, PLXNA3, PTEN, CLCNKA, CHAT, GRIA2, SLC6A13, SERPINA6, PAH, CHRNE, DCX, LEF1, GABRA4, CACNA1D, POU3F4, ADRA2B, SCN1B, AP2S1, PCNT, CACNA2D1, WNT3A, PALM, VAC14
Column: NIHMS1537448-supplement-SI_dataset_2.xlsx-SI_Dataset_S2_MAGMA-neural-gene-Unnamed_12
Caption: of 698 manually curated gene sets with a neural theme (subdivided into eight categories) (**Supplementary Dataset 2**)

Genes (505): EPHB3, MECP2, SHANK1, OTX2, MARCKS, KIF1B, GJA10, SLC30A1, AP2M1, CREBBP, SLIT3, ADRA1A, FOXA2, COPA, UNC13B, ADRA1D, ARHGAP11A, ASIC2, NBL1, GRM1, CLTCL1, LHX8, FEZF2, PKD2, ADD2, GRIA1, JUN, AP3S1, TNNI3, HCN2, PTPRA, MAPK8IP2, KCNC2, CDK5R2, CSF1, HIF1A, GNAS, VAMP8, STX1A, WNT1, BTG2, BRCA1, GRIK3, AGBL1, NTN1, VANGL2, AP2A1, HDAC2, LST1, DOCK10, CDKL5, NEDD4, SEMA4C, P2RX2, ID2, FZD3, ROBO1, POU3F2, EPM2A, LMTK1, NR2F6, GFAP, AQP2, APLNR, KCNC1, SYTL3, SNCA, THY1, CACNB3, PLXNA4, COPB1, DNAH1, TRAF3IP2, LBX1, ALCAM, APP, CAPRIN1, GPD1L, GNG7, LMNA, IDE, SHANK3, CHRNB4, PTEN, DVL2, DLG1, GRM2, FREM1, SATB2, ADGRA2, TACC1, GSDME, IL6, CHRNA1, GALC, CLN8, HSPE1, EBF1, CACNG2, GRIK5, CCKBR, SCN4B, DAB1, NRCAM, DRD4, GLI1, FCGR1A, TRDN, SIPA1L1, ADNP, CXCR5, CCKAR, GRIA2, CCK, EPS15, APBA2, NLGN3, FMR1, SERPINH1, RASA1, CACNB1, SLC17A5, EFNB1, PENK, LMNB1, OPA1, CHRND, TOR1A, CHRM3, IFT88, USP14, SYNJ1, CYP2E1, KCNA10, PICALM, KCNB1, GRM5, POU3F3, EPHB6, BLOC1S4, PLAT, PLXNA3, ATF4, PAFAH1B1, IDI1, SYNGAP1, STX6, GRIK4, OTOF, CHRNB1, FGF13, NRXN1, NLGN4X, DDX11, DRD2, GRIN1, GLI2, STX1B, PPP1R9A, C5, ADCY1, ALX1, AXIN2, SLC6A9, ARF1, ADGRE1, CHRNA4, STK11, RET, TENM2, GNB2, BLOC1S5, GNAO1, HOXD10, GSTO1, CCND1, CBS, F12, CD47, FGF8, NLGN1, CACNB4, LMX1B, CHRNG, AP2S1, ZNF565, VAMP2, DFFA, LPAR3, PRKG1, FASLG, SHANK2, CDK5R1, VTI1B, COL4A1, CEBPD, TGFB1, GNGT2, GBF1, ARC, IRF4, LHX1, ADRA2B, NSG2, CTNNA2, GABBR1, CAMK4, SIX1, EMX1, BDNF, HOXA1, PRTN3, F2RL1, CHN1, SLC29A1, CALML6, AP3M2, GABRA1, L1CAM, GFRA1, COX5B, SPARC, NPY2R, MAP3K7, SMARCA1, CHRM4, ANXA1, MNX1, STXBP2, PTGS2, NPC1, ADRA2A, CNTNAP2, CHRNE, CCL21, FBN1, NSF, GSTM1, CYBB, SYT7, GFRA3, C3AR1, STIL, ASPA, SYT1, MIB1, CDKN2C, HPS1, CUEDC2, PHF21A, PCLO, RAB3A, ITGAV, DCX, CACNB2, GRIK1, ARSA, AR, CLTC, MDK, CLDN9, SMC3, PIK3CG, CNR1, PROP1, PRIM1, CNTN4, SHH, KCNMB4, KLHL17, OTC, NODAL, NGFR, NCALD, POU4F3, PGAP1, SLC32A1, IL10, SLC18A3, PPP1R15B, MID1, EPO, TP63, TP53, GPC1, ITGA5, GLRA1, FBXW8, CTTN, DLG2, APOE, LDB1, ADCY7, SCN4A, FH, KCNC4, S100A6, STEEP1, CEND1, ADAM17, FES, CYRIA, ATP5F1A, PAX2, SNAP47, CD247, RGMA, GRIN2B, G6PD, NDN, TAC1, VDAC1, DLX1, CALY, SRI, PDYN, CACNA1C, PRKACB, GABRG3, IL1RN, AKAP9, SCN10A, MNT, TPP1, NFKB1, KLK5, GCHFR, EPHB1, HAL, BBS4, CASP3, CACNA2D2, ERBB3, CUX2, CXCL10, ALG8, KCNJ12, ATP6V0C, SLC17A8, GLUL, IL6ST, DNM2, HTR2C, EFNB3, DLX5, OPRM1, BMI1, IGF1, EPHA4, TGIF1, FOS, FOXC1, CLCNKB, PSEN1, ARCN1, RUNX2, CLIC1, EPHB2, CAMK2B, LRRK2, DST, GUSB, ADRA2C, ADRA1B, TBX1, ATP7A, NFIX, STX8, LRP6, AXL, ABCB1, MYCBP2, PAX6, CCR1, EGR2, OPHN1, NRG1, TTL, KCNIP1, TNFSF11, ARL6IP5, ADCY9, MT3, ADGRL3, PHGDH, CSNK2A1, DVL1, TRH, FA2H, MAP1B, MADD, FGF7, WNT5A, SCN9A, CACNA1E, COMT, SMO, SMAD2, CLIC3, CTNND2, PYY, CRTAC1, FOXD3, SLC6A3, NPPC, TPCN1, NREP, LRRC75B, CHRNA3, GIT1, ATM, KCNA2, HPRT1, CXCR4, DRD1, P2RX3, SCARB2, FKBP5, SLC38A1, SNCG, IL13, TMED10, CACNA1A, GNB4, CFL1, RIMS2, SLC25A22, GSX2, ASIC1, NUMB, NLRC5, BATF3, FGFR2, LRP8, RAC1, ESR2, CCR6, H2BC15, PLN, ULK1, DBN1, GNG12, SLITRK5, LRP4, BMP2K, BORCS7, CLCN2, BTBD9, NLGN2, CSK, SCD, CDK5, PLCB4, GIMAP5, OXT, GPLD1, SOX10, CD81, ATP6V0D2, NKX2-1, ILK, DLX2, HES1, CACNA1B, EFNA1, CACNG4, CTNNB1, CST3, RERE, MMP9, PFN1, CTTNBP2, CRMP1, CCR5, CAMK2D, HUS1, HOXB3, GNG4, KRAS, DCC, KIFAP3, AP1G2, P2RX7, ASPM, ASPNAT, PALM2AKAP2, CHRNA5, BMP4, GABRA5, NR4A2, INSRR, UBD, NTRK2, RFX4, DDIT3, SCARF1, GRK6, BRAF, SMAD7, ATRX, NIPBL, GAS1, SCN1B, RTN4, SLC6A5
Column: NIHMS1537448-supplement-SI_dataset_2.xlsx-SI_Dataset_S2_MAGMA-neural-gene-Unnamed_13
Caption: of 698 manually curated gene sets with a neural theme (subdivided into eight categories) (**Supplementary Dataset 2**)

Genes (480): CP, EFNB1, S100A11, HSD17B2, PPT1, HSPE1-MOB4, NF1, AP1S1, CD81, VAMP4, CACNG1, TCOF1, GPM6B, ALG9, DHCR7, SETD2, NSG2, AGTPBP1, HSP90B1, H2BC17, TNFSF11, FCHO2, CLIC2, CAMK1, PKDREJ, EPHA4, MAVS, CBFB, FXN, GNG5, DRD5, TUBA1A, ASCL1, WASF1, CTNNA2, PAX2, HOXB1, FHL1, PEX13, MUC17, EARS2, HOXA2, FOXD1, DCC, MAOA, CUX1, MECP2, MAPKAPK5, CLIC4, PEX5L, ADRB1, MYCN, MAP2, BRCA1, HOXA3, EPHB2, PLXNA4, ASIC2, NFKB2, NRCAM, RO60, SLC6A14, FOXD4L1, PANX3, VEGFA, EPHB3, PDYN, LRRTM1, SERPING1, CD53, CHRNG, IL13, C5AR1, SYNDIG1, ARX, DCX, PPP3CB, IFT172, GLI3, CASP6, P2RX4, ATOH1, KCNK2, COPB1, SYNRG, KCNT1, LMO4, SCN5A, CHRD, MYH10, NPY5R, UBR3, PAWR, KSR1, JPH2, UNCX, PRKACA, KIF1A, LMNB1, NMUR2, RYR1, LTA, ARF1, PRAF2, ERBB2, SCNN1A, RER1, CDK5, DDR2, SLC6A11, BSN, SHANK2, CLTA, ADRA2B, HEXA, PAX3, CYP26A1, BAX, SLC17A6, FTH1, CACNB4, NLGN3, GRIK5, GLRA1, OGDH, AP2A2, SRGAP2, TRPM5, CHN1, CNTNAP2, ARHGAP11B, HSPA4L, CALR, TRAPPC3, ASPA, NOTCH1, AVPR1A, LGALS1, CACNB3, CHRM5, ZNF292, EMX1, GABRA6, NTRK2, DAB2IP, CACNB2, ADRA1B, TMOD2, PPP1R1B, DTNBP1, LAMC1, ITPR1, LLGL1, CNTN1, FRZB, CXCR4, BATF, MEF2C, CHRNA6, GAPDH, PTPN22, ACTR1A, SEMA7A, ITGB1, ARSA, ARRB1, ADCY2, CHRNA2, C2CD5, FST, RAC2, FGF10, DLG2, CD207, HTR6, GRHL3, LPAR1, KLK8, PFN2, GRIN2C, RIMS2, NDE1, EN2, STXBP3, SLC22A1, GLI2, WDR37, ARAF, GRM5, CAPRIN2, BRCA2, DSCAM, CAPN3, PTK2, LEF1, CLCN3, CSPG5, PRKAR1B, EMX2, MFN2, CFL1, KCNC2, DPYSL2, CAMKK1, ROBO2, ATP6V0E1, GNB1, FCER1G, FKBP1B, NKX6-2, CHRNA7, UCN, COL4A1, FCGR1A, LHX1, MDK, GRIK4, FGF12, MID1, ABCD2, JARID2, GNG8, KCNB1, RTN4, GRM4, PIK3R1, RPL38, ETS1, PAX7, GABRB3, NEDD4L, NRDC, KDM2B, FMR1, HESX1, CRHBP, NEUROD1, GRM3, SLC22A2, CLTCL1, CYP46A1, SLC30A1, P2RX3, SCN11A, CLN8, PRODH, DLX5, PLCG1, CACNA1C, NQO1, PTEN, RELN, APAF1, DLG4, PMP22, ARTN, STX7, GNG13, SYNGR1, FOLH1, LDLRAP1, SOCS7, GNAQ, SYTL4, FGFR2, CRHR1, CACFD1, RORA, LDB1, VDAC2, EPO, CUL3, ACO1, CACNG5, TRIM27, PTCH1, SNCG, DLGAP1, CACNA1D, SMURF1, TCF7L2, WNT7B, FGFR1, CLCN2, RASL10B, HNF4G, GFAP, CASP9, KCNJ6, ADGRG1, PNOC, CACNA1G, DUSP1, HTR1A, CCNF, ADRA1D, LAMB2, HTR1B, KRIT1, CHRNE, CDK1, BDNF, SLC17A8, ZIC2, KIF1B, SMAD3, APOE, MMP2, AKAP5, HTT, LRP6, ISL1, ITGB1BP1, GNB3, CYP2A6, PRKACG, AP3M2, CADM1, RIMS1, IL2RG, BRAF, KCNJ13, SYT4, AKT2, FOXG1, STAT3, NTRK3, ASIC3, SCN4B, NR2E1, RASGRF1, CD63, GRIA1, PRL, CACNA2D3, ZDHHC17, ARHGEF5, BMP1, VDAC1, FZD9, RAB8A, CUL4B, ROBO1, CHRM3, LYNX1, NLGN2, OPHN1, CACNA1F, WNT8B, GALR1, GSTO1, S100B, GRIN1, PRIM2, ADCY8, TNC, AP2A1, DBN1, KCNA5, TGFA, SIX1, CHD3, AQP3, JUN, DRD2, DAB1, ATP6V0B, SLC12A6, PSEN1, BMP4, ESR1, CCR7, CAMK2G, WNT7A, GNAI2, YKT6, CACNG8, AP1G2, SLC1A4, MGME1, ADRA2C, CIT, C16orf54, TRDN, DRD1, GABRR1, HTR2B, DGKB, CLIC1, MAPT, GAD1, RYR3, BATF3, KCNB2, BORCS7, CX3CR1, CACNA1A, CLDN16, BRS3, EDA, AP4B1, PTAFR, UNC13B, MARK2, CAMK4, DAB2, KCNC3, SCN10A, AKAP7, GRIA4, OTX2, KCNA1, HIGD2A, DLX6, HOXD3, LMTK1, PICK1, CAST, ITGB6, CCKBR, STXBP1, H2AZ2, NRG1, C1QA, SLC6A4, GIPC1, PHOX2B, CTNNB1, CPE, CC2D1A, SNAP23, RXFP3, CHRNB2, GRIK1, NRN1, KIF3A, CCL2, SNAP29, CYP19A1, OXTR, PTPRS, PRPF18, SNPH, GRIN2A, KIT, GBX2, MNX1, PLAT, SMAD1, NPR2, HERC1, VCL, DLX2, DMD, TRPC1, KCNMA1, GPD2, LMX1B, NRXN1, BMI1, AKR1B1, OPA1, ARHGAP5, GM2A, CAMK2A, CAMK2D, GHRL, RELB, ATP1A1, NGFR, CTBP2, SGK1, FGF8, GRIK2, VWA1, TBXT, ATR, ATM, SOX10, PAFAH1B1
Column: NIHMS1537448-supplement-SI_dataset_2.xlsx-SI_Dataset_S2_MAGMA-neural-gene-Unnamed_14
Caption: of 698 manually curated gene sets with a neural theme (subdivided into eight categories) (**Supplementary Dataset 2**)

Genes (474): CLCN6, DLX5, MARCKS, HES5, LYN, FGF2, CLTA, STX8, SYT5, CX3CR1, NUP62, SOD1, CTNND2, NR2F1, COPE, RAPGEF1, PCMT1, GABBR1, SLC6A8, PTPN2, FGF9, ARHGEF5, BMP4, FOXG1, HEXB, ADRB2, CALCA, FGF13, CDX1, AOC3, FOXH1, SEMA3A, ADRA2C, P2RX5, SLC6A3, INA, E2F5, CDKN2D, DRD2, CASP2, CDH10, AFTPH, CD207, GPD1L, CASQ2, DPYSL5, PRKCSH, RELN, CACNG1, KCNJ14, DCLK1, KLK14, CACNA1E, HLA-DPA1, MSX1, KRT6A, GSK3B, ATP5MG, FBXO45, CHRNB4, NFIA, POMC, CHRNG, CCL19, OGDH, PIK3R2, PHIP, CACNB4, ITPR1, AKAP6, MYL2, COL4A5, NPY1R, HYDIN, F2RL3, HMGA2, ALDH18A1, FAIM2, CNTN1, APLN, PTPN4, EPN2, CLIC5, GABRA1, FOXC1, CASP1, DBH, ANK1, FTL, AHNAK, CAMK2G, NAGLU, GRIN2A, SCN5A, ATP1B2, GABRB1, CYP11A1, FIMP1, ASS1, AVPR1B, SCNN1B, RANGRF, LRRC7, CNR1, ROBO2, DRD1, ATXN2, MATN2, SEMA3F, AP1M1, CNTN2, GAD2, JPH3, OTX1, SLC7A11, KCNC1, CD247, CFL1, IQSEC1, ITPR3, LRRK2, RPS14, ASIC4, NOTCH1, STX12, CLIC2, DVL2, ATP6V0E2, NGF, SNAP29, ETV5, STX6, GRIA2, LDB1, KCNE2, GNG3, MS4A2, CMKLR1, DRD3, CHRNB2, SLC29A1, CAMK2B, DDO, GABRR2, FARP2, GRIN1, PTK2, DMPK, PRKCA, FLT3, EFNA3, STIM2, SLC6A1, EPHA4, GPR37, ELAVL4, S100B, GRIK2, LRP6, KAT2A, GRID2, BDNF, ALDH7A1, CTNND1, APP, EGLN2, MET, PAFAH1B1, FGFR3, BATF3, HYOU1, PTCH1, TACR1, ZFP36L1, ASCL1, GNAQ, CYP19A1, AKAP9, OPCML, BIN1, AKT3, NKX3-2, C3, DNAJC6, MAOA, SMURF2, TFAP2A, FCGR2A, DCSTAMP, HOXB1, KCNAB1, SP4, ALDOC, GRN, EPHA3, BLOC1S2, SLC17A6, EN1, AP2B1, VEGFC, GNAI1, AP2A2, GNB2, GNG2, CACNA1F, NFE2L2, RTN4RL1, SYT1, BAX, ASPA, SEC31B, PAX3, CHN1, SGIP1, PHEX, APC, ADRB1, SRGAP2, PRKX, SCN3B, RAPSN, SCN1B, DAPK1, COL2A1, SRI, PRPF18, CAPRIN2, CACNB3, SNAPIN, DDR2, CTNNB1, GRIK5, CLCN3, CPLX2, KIF13A, AMIGO1, PTGER1, CD14, STK4, NEDD4, PSEN1, HLA-DQB1, PINK1, WNT1, MAPK3, GRIN2B, ARTN, SCN11A, PTGS2, DHCR7, FOXD4, CAV1, ERCC2, TNFRSF11B, KIF1B, CACNA1A, CALM1, SLC6A4, SLIT2, CACNG7, SLN, NTSR1, CD74, WNT2B, CHRNA4, SNCA, GNAS, EOMES, EDNRA, MAPK8IP1, EGFR, SOX10, KCNMB2, FKBP8, DMD, KIT, NUMBL, ADGRL1, RASGRF1, EGR1, CCR10, ATP6V0A1, NES, SLC1A2, GIMAP5, MYH10, CACNA2D4, CHD7, CPLX1, GRIK1, CDH1, GFAP, CHRNB1, SHANK3, ALDH1A2, TH, OMG, ABHD6, CLDN14, BORCS7, HSPG2, KCND2, TLK1, CASP9, TGFB2, NAPA, LIG4, AAK1, EXOC5, BCL2, SLC6A16, XBP1, FOXD4L3, IL10, CACNA1D, CHRNA1, B4GALT1, CALR, FEZF2, OXT, DSCAM, HSD17B7, ARVCF, BLOC1S1, RASSF9, LTB, VWA2, ISL1, CHRM2, NOS1, FMR1, ITPKA, AP2S1, NSF, GBF1, HSD17B2, HTT, PICALM, HES1, ADCY9, LMNB1, JUN, FER1L5, CCR7, AVP, STX16, GABRA2, MAP4, PTK7, RAC3, KCNJ10, RIMS1, FYN, NEUROD2, JAK3, GNGT1, CREB1, CDH5, KCNA2, TCOF1, CLTB, PRLHR, MMP14, AFDN, DNM1, NKX2-2, P2RX4, L1CAM, DLG4, ADCY3, GRM4, ASIC3, GNG7, FGFR1, MBP, LPAR1, SYK, HELT, PYCARD, KCNC3, CDK4, CNTNAP2, GIT1, CDK5R2, HSPA8, NF1, HTR2A, EPHB3, CACNA1B, CHRNA6, H3C10, PYY, AP4E1, CDK6, RYR2, CNNM2, GAS6, GJB4, COPB2, FOXA1, DCC, FKBP1A, SMAD1, GLRA1, DLX6, LHX6, IL6, TRDN, UCHL5, CCT8L2, PPP1R9B, AKAP3, PRKN, CHRNB3, CCDC88A, NETO1, VDAC3, RAC1, ECT2, CACNA1S, SHANK1, FOXP3, MEF2C, GGT1, CLDN5, SRGAP2C, MYO5A, PSEN2, HERC1, PDGFRA, SLC6A13, CYP26A1, RAB11A, QKI, RAPGEF2, UNC13A, CDK5R1, UNC13B, TRPM4, ZIC3, PLAT, CAPRIN1, DDC, ATP1A2, GRIK3, NTRK3, GLI3, PPT1, GPX3, DLX1, PAX2, STAMBP, MYO6, QRFP, NLGN3, EFNB2, CACNG4, SLC18A2, SOS1, KCNC4, CAMK4, DYRK1A, POU3F2, MAP6, ATP6V1H, PTEN, HTR6, SLC17A7, GPM6A, WWC1, EMX2, ADRA1D, GHR, SLC6A5
Column: NIHMS1537448-supplement-SI_dataset_2.xlsx-SI_Dataset_S2_MAGMA-neural-gene-Unnamed_15
Caption: of 698 manually curated gene sets with a neural theme (subdivided into eight categories) (**Supplementary Dataset 2**)

Genes (465): SLC4A7, EDA, HLA-DMA, CAMK4, EPHA7, CACNA1F, CHN2, ARCN1, APBA2, IREB2, CHRNA9, CRACR2A, NRDC, FSCN1, NOS2, DRD3, AVPR1A, PFN1, PHOX2B, VLDLR, SLC30A3, KCNC3, BET1, REST, AQP3, FOXH1, GRM7, ALS2CL, NFIX, NKX2-8, ADRB3, P2RX5, DTNBP1, CPLX1, VGF, HCRT, TRHR, NUMB, MAP3K8, AXIN1, EFNA1, FGF8, GLMN, ADAM2, ESR2, DAB2, SLC18A2, AKAP6, NOS1, GIT1, LIG4, ICA1, IL18, TMED10, BET1L, NDUFB8, CACNA1C, KCNT1, KCND1, NEUROD6, PENK, CASP3, ERCC3, KALRN, FBXW7, DYNC1H1, PPAT, RAB3A, NKX6-1, ASIP, UNC13B, HPRT1, SMAD2, USH2A, MCHR1, HSPH1, IFT88, GLI2, NR2E1, GABRD, SLC12A5, DAB1, GRIA1, PEX5, CACNA2D1, PFDN5, AP4M1, CHM, IL15, GLI3, HRAS, CACNB4, PTS, LAMA2, PTPN11, FKBP1A, MPHOSPH8, TGFB1, GPLD1, SYK, OTX2, NTRK2, SMCO1, SYP, B2M, RYR3, CACNG1, SRCIN1, CD36, MUSK, ATRX, GNB1, DLX2, GRIN1, CDH13, SCN3B, TSHR, ENPP2, CADM1, NT5C2, CX3CL1, SLC31A1, CFL1, GNGT2, IFT122, PAFAH1B1, DNMT1, NECAP1, SPINK1, SNAP29, PLCG1, PEX13, KCNC4, CNR1, COPB2, SLIT2, GIMAP5, PDLIM5, NOS3, ATP2B4, HTRA2, ANK2, RACK1, CCR1, ADRA2A, HSD17B2, GATAD2A, ITGAV, SNCA, NPAS2, LAMA5, CALM2, HSPA2, AKR1A1, NMU, GABRA2, EPO, ETV5, DLG4, BBS1, PTK2B, PTPRE, PITX3, EPS8, NPY5R, CCND1, NAGLU, SPRY2, ASPHD1, FGF2, VWF, CTNNB1, PAX3, NACC1, HLA-DPA1, STX1A, CHUK, CREM, FOXC1, OXTR, HUWE1, LHX6, SLC5A7, EFNB1, VPS54, FOXA2, PDGFRA, COL4A1, SCN7A, FYN, ALDH2, VAX1, MN1, AP2B1, TNR, HIF1A, CLCN1, DCX, CACNB1, EPS15, VAMP1, FYCO1, KRT6B, RIMS1, MAPT, CHRNA2, ARF5, ATP2B2, CDK5, DLG1, SMAP1, EYA1, DLG2, SMO, GAD1, IL34, B4GALT2, SMAD9, H2AC11, NSD1, JUNB, SHANK2, KCNU1, SLC1A3, MMP2, GNAZ, CCR2, CNGA2, S100P, DDC, SPTBN1, PRKCB, HECTD4, GABRB1, CLIC3, DCUN1D1, MTTP, AP1G2, MTRFR, TUBB3, NRP1, RTN4RL2, EBF1, CTNNA2, MAPK8IP2, GRIK2, TCOF1, SPG7, BSN, HLA-DPB1, NRGN, RNF6, POR, TUBA1A, RHOJ, PAX2, STRAP, ADRB2, FGF10, ERBB3, CPLX2, ROBO2, KCNAB2, POMC, ARAF, NODAL, EPHB6, GRIA3, BMP2, SLC6A20, KCNMB2, SHANK3, VPS45, CAV1, PAX9, CHRM3, FLT3LG, SLIT1, EPHB2, AKAP5, PAX6, KCTD11, CLU, GRIN2C, CLN3, FGFR2, COL13A1, TRPM4, GPR39, GNG4, GRIK1, GNG3, NTN1, CACNA1S, THRA, HHEX, PSEN2, DYRK1A, FKBP1B, LRRTM1, GRIA4, KRTCAP3, PTEN, AVPR2, PSEN1, NRN1, BMP5, APOE, RELN, PURA, GPM6A, ALPK3, CCT8, EVC, H3C11, MAVS, MAP3K1, TRH, ATM, GABRA1, ACTA1, MINK1, EGR1, SCNN1G, CHRM5, RB1, GABBR1, SEMA3A, ARRDC3, CDKN1A, ASPA, BCL2L1, CHRNB4, EEF1A2, ID2, BATF2, GRIK4, WWOX, KIF4A, GLRA2, OMG, CDH8, MTOR, SEMA4F, DBX1, FOXD4L4, DNM2, ASIC5, DLX1, FGFR3, GAS6, CCL3, NLGN2, CHRNB2, OPRL1, CUL3, OTP, CASP2, DLL1, YKT6, GPR143, GHSR, C1QA, ERG, GDF7, GABRR3, NRAS, CAMK2D, DVL1, SALL1, COL3A1, PTPRO, HLA-A, IL10, RAPGEF4, GRIN2A, DHTKD1, EPHB1, TPCN2, HOMER2, CYCS, NPAS3, ASTN1, NAPA, DBN1, CD40LG, CAPG, CALR, CLTC, PLCB4, GRIN2B, KLC1, CTSH, COPZ1, IHH, RGS4, BLOC1S1, LCK, DRD2, HOXB2, CLTA, CNTF, TCF15, BATF3, SLC38A7, PAH, NIPSNAP1, SCN2A, APH1A, EFNB3, UBE3A, SPI1, IFNG, AJAP1, ZIC2, CALCR, FOXC2, DACT1, CLIC6, NOTCH3, CIITA, CACNG2, ROBO1, ASIC4, TRDN, GABRB2, CCDC88A, RCAN1, RBL1, POU3F3, DRD4, PIP5K1C, NAA25, NRCAM, HES1, SRI, GDI1, KCNC2, EPHA4, CARD10, TACR3, AGTPBP1, CNTN4, ATF2, ADAM17, UNC13A, KCNJ15, CRH, CDKN1C, GNAQ, CLTB, STX10, ATP6V1A, FRS2, GLRB, NGFR, CACNG8, CNTFR, AP2M1, BLOC1S3, IRX5, ADCY5, MITF, CELSR3, GNG8
Column: NIHMS1537448-supplement-SI_dataset_2.xlsx-SI_Dataset_S2_MAGMA-neural-gene-Unnamed_16
Caption: of 698 manually curated gene sets with a neural theme (subdivided into eight categories) (**Supplementary Dataset 2**)

Genes (440): DYNC1I1, CD81, COL1A1, ID4, DSCAM, KIF26A, VAV3, POU3F4, KCNA2, EFNA3, NRTN, APH1B, VAMP3, COPG1, PLP1, ITGAV, BAIAP2, ANK3, NPAS2, PTCH1, GRIN2C, TAP1, EPS15, HOMER1, ATP1B2, ASIC5, EPHB2, GLI3, NDEL1, PFN2, IREB2, SLIT3, TAT, HEXA, NTRK2, TNNI3, WASL, KAT2A, HLA-DQA1, CNR1, SHANK3, CELSR3, CLDN15, KCND2, CHRNB4, DAG1, SCRIB, FGF10, MTOR, NCR3, ADRA2B, HNF4G, DLX2, LRP1, SEC24C, ARF1, DISC1, KCNC3, EFNA2, DPYSL2, DAB2, PDGFRA, SLC18A3, STUB1, PTGS2, ARNT, RAB10, POU4F1, UNC13A, CLCN2, STX16, SLC6A4, CASP9, HNF1A, PRKCG, SCN11A, CAMK2A, CRH, GRIA1, AKAP9, EFNA5, CLTB, SHANK1, SFRP1, TNR, MMP17, CHN1, SIX1, TWF2, MAPK8IP2, HTR6, ITGB8, GRID2, FOXA3, EMX1, HLA-DPB1, AP1S1, BATF3, GABRA3, GSX2, GOLGA4, BRS3, CBL, AFF2, BLOC1S4, SCARB1, SMO, GAD2, RAB3GAP1, NLGN1, ELFN1, L1CAM, BDNF, SLC17A3, NFASC, DLG3, ROBO2, SYT17, FKBP1B, UCN, TOR1A, PROX1, GLRB, CLIP2, RELN, ETV5, SCN10A, NRN1, CHRNA10, LHX2, NODAL, ARX, KCNQ2, POU3F2, ABI2, CACNA1S, GSTO1, GGA2, GPR85, GRIK3, IQGAP2, NR2E1, VCAN, SLC6A3, GATA2, GRIK5, SOX1, SLC17A7, SEC61A2, WDR19, THRB, GRIN2D, CACNB1, CEND1, SNCG, GNGT1, GLS2, CACNB2, PFN1, LINGO1, GABRA1, TEP1, LDB1, PSPN, CACNG1, CPLX2, GALC, DAGLB, MSX1, NMUR2, SMARCA1, LPAR1, DRD2, GNG4, SCN8A, TERF1, GABRG2, VAMP2, CENPA, EFNB3, ITGAM, PTEN, GABBR1, GJA1, NEDD4L, INPP5E, SCGB3A2, CYTH3, KITLG, CPLX1, ASL, ISL1, TMPRSS3, DDX11, NDUFB8, ARHGEF1, EN2, CHRNA4, CNIH3, MYCBP2, ATP10A, RAC1, ATP7A, CSF1, UCHL1, AP2M1, LDLRAP1, FGFR2, FOXD2, ATM, BMP1, POR, BLOC1S6, RYK, NOG, GRIK2, CNTF, COL4A2, CHRND, SLC30A3, CCT8L2, NCALD, CDKN1B, ASPA, NEFH, FOXD4L6, MAP2, ZIC2, PAX2, CP, CACNB4, PAX6, GRIN1, IL34, CHP1, SCN2A, SNCA, COPB2, SLC18A2, CLTC, GDNF, GLRA1, CHAT, PLCB1, RAF1, ID2, SYNRG, DBH, GPC1, KIF5A, CD28, SLC17A8, RYBP, TGFB2, AKR1B10, PCNT, DLG4, FEZF2, CASP3, ABCC4, BEST1, EYA1, KCNK18, PPP1R9B, AP2S1, NAA25, TCOF1, KCND1, AVPR1A, HSF2, SLC6A15, GHSR, KCNJ16, SPTBN2, NEUROD2, ESR1, TNFSF11, MAN2B1, ICA1, APOA4, MARS2, FES, SLC8A3, GABBR2, GABRA2, NLRP10, PPT1, MOG, HIF1A, SYNDIG1, MECP2, BMP7, CELSR2, GRIN2B, TCF7L1, MAX, LYST, DLG1, ATP6V1B1, CAMK2G, EFNB2, PRKACA, ADCY6, KIRREL3, CNTNAP2, IL18, NR4A2, TGFB1, FGFR3, IFT172, EPHB3, TRPV1, BCL11A, LMO4, LACRT, CAPN1, EZH2, IL13, AGRN, H3C12, DNMT3B, MCPH1, ALDH5A1, EPHA4, PRKAB1, CTSZ, AP1M2, CREBBP, APP, CAV3, AKT3, HCN2, CTSL, DLGAP1, CTNND2, OPHN1, B4GALT3, JUND, DNM1, CPT1A, CCL24, CHRM1, CREB1, CHRNB2, LRRK2, GSTM2, HOXB3, P2RX7, HLA-B, ACTL6B, PRPF18, STXBP5, SYT11, STX18, KCNJ10, MAGED1, RIMS1, GRIA2, CTNNB1, OPRM1, SLC6A14, RCOR1, CITED1, GIP, FYN, CALM3, DAGLA, GRIN3A, MAP3K3, ZEB2, XRCC6, SYNGAP1, RAB3A, GRM2, SYN3, USP46, DRD3, PLXNB1, RET, CHRNA3, LLGL1, KIF17, FMNL1, STMN1, PEX2, PHOX2B, EFNB1, NGEF, CX3CR1, VEGFA, DGKB, NTRK3, EPHB6, BBS4, RGS4, RERE, DRD1, TH, DLL1, KRT80, FOXO3, GDI1, OBSL1, RACK1, DRD4, FGFR1, CLN3, AGTR1, PLCG2, SPOCK1, RORA, CALCA, ROBO1, HTT, CCL4, GPM6B, PRKN, GABRB3, MMP9, F2, SETD5, CACNG7, GRIN2A, AGRP, ITPR3, SLC35H1, GNG5, NUMBL, EDN1, ANGPTL2, PDE4B, CADPS2, SYT1, PPP3CB, GRIA4, PHEX, SELP, ATP7B, AFAP1L2, ITSN1
Column: NIHMS1537448-supplement-SI_dataset_2.xlsx-SI_Dataset_S2_MAGMA-neural-gene-Unnamed_17
Caption: of 698 manually curated gene sets with a neural theme (subdivided into eight categories) (**Supplementary Dataset 2**)

Genes (434): PRKN, TCTN1, GLS, GRIN2C, SYT2, OTX1, APAF1, ANKS1A, BBS1, FLOT1, SOX2, CAPZA2, BMP4, CALCA, CDKN2D, FOXG1, CSK, RAMP2, CAMK2B, PCDH8, CYP2C18, TAPBP, BCL2L2, DVL2, ARX, GNG11, NACA, EPB41L1, DLX5, KCNQ3, AKR1C1, QKI, HOXD3, SH3GL2, HCN2, BEST2, PTK2, GABRA2, KCNC2, LDLRAP1, RPL38, ATAD1, PLA2G4A, EGFR, IL17A, KIF1B, ARHGAP5, GRIK2, F3, EPGN, RIMS1, WNT7A, PAX6, CDH23, NAP1L4, GNAI2, TGFBR2, SNAPIN, HGS, SPP1, SYT3, MOB4, DAO, PTPRD, RELN, ATP6V1B2, H4C11, FZD3, EFNA3, SLC9A1, ATP2A1, RGS14, DCSTAMP, ROBO2, GNG5, HCRT, CD200, FOXD4L5, KCNJ12, BCL10, ADGRB2, AP3M1, CACNA1H, EPHB1, GLI3, CALM3, EGR2, UBE2K, CALML3, LRRK2, TNFRSF12A, HIF1AN, DGKB, ROBO1, CAPNS1, LRP6, NFKB1, SLIT1, HSPA8, ARSG, HGF, FOXC1, NGEF, HRC, CYP11A1, STX1B, FGFR3, GRM3, UGT8, ITGB1, CNTFR, OTX2, S1PR1, OPRM1, F2R, KCNT2, ADCY7, SERPINE2, GRM1, GRIN3B, ZC3H6, NLGN1, CDK5, CSF1R, MAS1, CHRNA4, CACNG3, DNM1, GRM7, NFIX, DDHD2, HOXC10, ARFGEF2, GRHL3, NPBWR1, SIGMAR1, SYNGAP1, FAIM2, CNIH2, ANK3, PDE4D, CASP8, ZIC2, GRIA2, FGFR2, PAPPA2, PLXNA3, SOX10, LHX5, STX17, JPH2, PTPN11, PRRX1, KCND3, CACNB3, L1CAM, CACNA1B, SLC1A1, NNAT, CECR2, GRPR, ATOH1, CRH, ZNF335, SFRP2, RAC1, ATP2B2, SEC24D, GCHFR, KCNC3, LPAR1, GRIN3A, EMX2, AP2A1, SLC18A2, ITPR1, ARHGEF2, ARHGAP33, FGF13, KRAS, PTEN, CD74, IKBKB, GDPD5, CD4, CRHR1, STX19, EGR3, ISL1, MYO5A, CHRNE, PTGER2, GSK3B, ALDH5A1, UNC80, CREB1, FYN, VDAC1, PLA2G1B, IFNG, SYT5, VGF, MADD, GRIK5, CACNA2D1, SLC38A2, DRD1, ESR1, GRXCR1, GRID2, CLTC, COL2A1, LBH, BRAF, DLG4, KCNC4, CCR1, KCNJ10, HLA-DQA2, DAG1, POU4F3, LRRC4B, NPY4R, CITED2, CNTF, B4GALT4, DNM2, SALL4, CPA3, NLGN3, AP4B1, CD207, MME, PCMT1, ESR2, SLITRK5, KCNAB3, GLRA1, DRD4, ADD3, HLA-C, CLIC4, TMPRSS12, TBX1, NUDT5, CCKBR, BHLHE22, EDN2, FZD4, FOSB, AGTR1, CELSR3, GRIA1, ILK, NEFL, GRIN2B, SLC17A6, YBX1, NEDD4, ARHGAP35, KIF1A, SLC6A19, NRTN, GABARAP, CACNA1A, TSKU, MAFB, NEIL3, KCNV1, PRKACB, PRLH, EFNB1, GDI1, C5AR1, PKD2, CLDN17, FOXS1, ARFGAP1, HIRA, SCLT1, FEZF2, SLC30A1, DEFA3, TOP2B, TPR, SHC3, CASQ2, SHH, SCN9A, CNR1, AKAP6, CCND1, MECP2, CD247, PTF1A, SEMA3F, CHRM3, FERD3L, CELSR2, EPHA4, SLC22A3, EPHB3, AP2S1, HCN4, MAPK9, CANX, ALDOC, CCL26, B9D1, PLCB2, CLCN3, CCR2, TP53, GIPR, GPR26, TANC1, SNAP29, FXYD6, APOC3, SYP, SCFD1, GABRA3, ZEB2, GHRH, GFRA1, HRH1, DLGAP3, FGFR1, C2orf69, EP300, BLOC1S6, ALDH2, HDC, GRIK1, CHRNA3, PTK7, PORCN, MYH1, BDNF, CLTCL1, IL1RN, CALCR, ULK1, GRIN2A, BRCA1, CASP6, EXOC6B, RTN4, GABRA4, MAG, RAB3A, ATF2, GAS6, EFNB2, GFRA3, CNTN2, ST8SIA4, NFIA, DCLK1, GNGT2, HLA-DQA1, CCKAR, SEC24C, KCNK1, KISS1, KCND2, GRIN1, PTCH1, SEMA3A, SCN3B, KRT10, FOXP2, NEDD4L, PRNP, ATP1A2, INCENP, GLYCTK, PLXNA2, CALR, MESP1, ALS2, GAS1, IGF1, SLC22A2, LTBP3, MMP9, ADRA2C, ATP10A, DPYSL2, PTGDS, CNR2, SYT15, AFTPH, DHCR7, PPP1R1B, GABRD, ATP1A1, PCP4, GABRA1, GLRA2, GBX2, AKT3, VPS45, PAX5, MAOA, DRC10, COL4A3, MEF2A, GPR37, CCR5, TGFB3, SLC6A3, TRH, SYK, ACSL6, POU3F3, ARSB, SLC6A16, KCNU1, HSPG2, SMO, LLGL1, DOC2A, ANKRD12, ATXN1, SLC6A1, CHUK, DRD2, TGFB1, HDAC2, CAMK4, PSEN1, CACNB2, BAZ1B
Column: NIHMS1537448-supplement-SI_dataset_2.xlsx-SI_Dataset_S2_MAGMA-neural-gene-Unnamed_18
Caption: of 698 manually curated gene sets with a neural theme (subdivided into eight categories) (**Supplementary Dataset 2**)

Paper: PMC6778520 (part 2 of 22)
